Paper: PMC13593421
Source: Rummagene, which extracts columns of genes from supplementary tables. Genes are given as human symbols even where the study used another organism, and not in the table's order.

Column: Table1.xlsx-Dictionary-S1
Genes (18): RPS29, RPS28, RPS23, RPS27, RPS17, RPS25, RPS15, RPS20, RPS16, HTR1E, FAU, RPS19, RPS24, RPS5, RPS18, RPS13, RPS21, RPS26

Column: Table1.xlsx-S21-Supplementary_Table_21_Genes_associated_with_the_Experimental_Factor_Ontology_EFO_term_aging_EFO_0002507_and_their_GWAS_credibility_score
Genes (219): TYR, TRIM59, POC5, TERT, FOXP2, TMEM106B, ILRUN, CD34, MAP2K2, PYDC2, DIP2C, EDARADD, AFF3, PIPOX, TSC22D2, SETBP1, VWDE, AIM2, ERICH6, RPN1, FGF12, USP28, AXIN1, SELP, KPNA4, KIF3B, NOL4L, LZTR1, DNTT, HYKK, CUTC, RIPPLY3, ITGA9, RERE, P2RX3, SH3YL1, NFKB1, XRCC4, MAP3K1, EIF2A, PABPC4, MED24, ZNF33B, MECOM, TRAIP, PIK3CB, MANBA, ZMIZ2, OCA2, SH2B3, PSMD3, FCRLB, BARHL2, ZNF106, IFI16, TET2, BLTP3A, DUSP22, FOXD3, ANKRD30A, LPA, GATA2, KDM1B, FGF5, TMEM263, DHX30, PPA2, ALKAL2, ALG6, CYRIA, ANKRD55, SLC25A28, CNOT12, CAPN3, FCRLA, PBX1, TOMM40, GOLGA4, PHETA1, TMIE, ITPRID1, PSMA4, OSTN, GMPPB, CNTN3, DHX58, MSANTD1, SNRPC, NKX2-3, CHRNB4, P2RX6, CENPC, CXXC4, TPMT, RPS6KA2, TSPAN11, ZW10, KIT, SELL, IRF4, CST3, CDHR4, STXBP4, ENO1, GJC2, CCDC50, FBXW12, HLCS, AKIRIN1, RGS12, ZNF33A, ALS2CL, IL17RA, ATP2B1, FCGR2B, NME6, AREL1, COX15, RPS23, GSX2, KCNK3, RNF123, SMARCC1, SCGN, CYTIP, ASXL1, CD46, ITGB3BP, TNIP2, RFX7, PHTF1, GRM5, HTT, CSPG5, CD248, CADM3, LRRC74BNL, LRP1B, LTBP2, SERP1, UTS2B, CORO6, NHLRC1, ANKDD1B, MIER3, SMC4, F5, SLC4A7, IFT80, OR51I2, BLNK, GJA3, NDUFS5, AMIGO3, FIGN, HECTD4, ATP8B4, ZNF25, APOC1, IBA57, COX11, KAT2A, REEP3, CALHM6, APOE, GCKR, KRTCAP3, NLGN1, TMEM161B, PPIA, TMEM121B, RPL6, ATXN2, CHRNA3, TCF7L2, ATG10, PTPN11, ACKR1, GRB14, TPD52L3, GUK1, BRMS1, SSH2, SETD9, GJB2, RAMACL, NEGR1, ACP1, UBA7, CDC25A, ZNF248, TMEM167A, CYP2J2, DPP3, CLDN25, CDKN2B, SPATA22, LDLR, SSRP1, ASPA, PPP1R17, CD164, MEF2C, CRYBA1, ENTPD7, CREB3L3, IFNA8, CHRNA5, C1orf87, CDKN2A, PURB, H2AZ2, PRSS50, F2RL3, PLG, CARMIL1, NKX6-1, SLC35F6, CDS1
